Paper: PMC7723980
Gene lists read by software from the paper's tables and supplementary files (Rummagene). Names were converted to human gene symbols, whatever the organism studied; row order is not kept.

Column: fgene-11-550894.nxml--Gene_name; fgene-11-550894.nxml--ENSG
Caption: we focused the analysis on the first eight genes. The results are shown in **Table 3**  Feature selection benchmarkENSG00000125534ENSG00000188290ENSG00000177606ENSG00000172354ENSG00000119943ENSG00000169967ENSG00000108107ENSG00000116133
Genes (8): DHCR24, GNB2, HES4, JUN, MAP3K2, PPDPF, PYROXD2, RPL28
